Paper: PMC11574128
Source: Rummagene, which extracts columns of genes from supplementary tables. Genes are given as human symbols even where the study used another organism, and not in the table's order.

Column: 41420_2024_2243_MOESM1_ESM.pdf-0-E3GENE
Genes (20): MARCHF8, PHRF1, PAFAH1B1, STUB1, DTX1, MYLIP, MARCHF1, MIB1, LNX1, TRIM27, AMFR, CBL, NEDD4L, CBLC, SOCS7, LITAF, GNB2, SYVN1, NEDD4, GNB1
